Paper: PMC7646984
Source: Rummagene, which extracts columns of genes from supplementary tables. Genes are given as human symbols even where the study used another organism, and not in the table's order.

Column: Supplementary_Data4.xls-sheet1-Unnamed_1
Caption: a total of 251 cis- and 2,170 trans-regulatory targets were identified (Tables SII and **SIII**)  Supporting Data
Genes (1134): AAK1, AARS2, ABCA13, ABCA5, ABCB5, ABCC9, ABHD11, ABHD15, ABHD2, ABL2, ACER3, ACP7, ACSL6, ADA2, ADAT1, ADCY1, AFAP1L1, AFF3, AFG2A, AFMID, AGMAT, AGPAT5, AHR, AIPL1, AK1, AK3, AKAP5, AKIP1, AKR1D1, AKT2, ALDH3A2, ALDH3B1, ALDH5A1, ALDH6A1, ALDH8A1, ALG1, ALKBH4, ALPK1, AMBRA1, ANAPC16, ANKLE1, ANKRD12, ANKRD16, ANKRD36B, ANKRD40, ANKS4B, AP1S3, AP3M1, AP3S2, AP4E1, AP4S1, APOBEC3A, APOBEC3D, APOL1, APPL1, AQP6, ARFIP2, ARHGAP1, ARHGAP26, ARHGAP45, ARL11, ARMC9, ARPIN, ARPIN-AP3S2, ARPP19, ARSA, AS3MT, ASB8, ASMT, ATCAY, ATE1, ATF6, ATG10, ATG14, ATL3, ATM, ATP1B4, ATP5PB, ATP6V0A2, ATP6V1A, AXL, B3GNT6, BCDIN3D, BCKDHB, BCL2L15, BHMT2, BIRC5, BIVM, BLOC1S2, BMAL2, BMP7, BNIPL, BORCS7, BRCA1, BRDT, BRIP1, BROX, BTN3A2, C11orf58, C12orf43, C17orf75, C1orf174, C3, C3orf62, C3orf70, C6orf132, C9orf85, CA5B, CABP4, CACNG8, CAGE1, CAMK1D, CAMLG, CASP2, CASP8, CASTOR2, CAV2, CAVIN1, CBFA2T2, CBX5, CCAR1, CCBE1, CCDC120, CCDC122, CCDC124, CCDC125, CCDC142, CCDC198, CCDC30, CCDC50, CCL5, CCNDBP1, CCR6, CD109, CD24, CD302, CD38, CD82, CD84, CD96, CD99, CDH12, CDH23, CDH6, CDH7, CDK4, CDT1, CEACAM5, CEBPZOS, CECR2, CENPN, CEP104, CEP19, CEP41, CEP44, CEP63, CEP68, CEP97, CFAP263, CFAP418, CFLAR, CHM, CHMP1B, CHP1, CIAO1, CIPC, CLCC1, CLDN16, CLPX, CMBL, CNBD2, CNNM1, COA7, COA8, COQ10B, CORO2A, COX15, COX18, COX6B2, CPM, CPPED1, CPSF2, CPT1A, CREB1, CRISPLD2, CRK, CRLF3, CRPPA, CRX, CSAD, CSNK1G1, CTSB, CTSS, CWC25, CXADR, CXorf38, CYB561D1, CYB5R3, CYP20A1, CYP2C18, CYP4A11, CYP4V2, CYP51A1, DAPP1, DCAF10, DCAF16, DCAF7, DCDC2, DCP1A, DCTN5, DCUN1D2, DDOST, DDX51, DDX52, DENND2A, DENND5B, DENND6A, DENR, DEPDC4, DESI1, DFFA, DFFB, DGKH, DHODH, DIP2A, DIPK2B, DIS3L, DIXDC1, DMBX1, DMC1, DNAAF10, DNAH2, DNAJC21, DNAJC22, DNAJC24, DNAL1, DNPEP, DOP1B, DPP9, DPYSL5, DRAM1, DSC1, DSC3, DSEL, DSG2, DSG3, DSTYK, DTD2, DTWD2, DTX3L, DUSP19, DUXA, EAF1, ECT2, EEF2K, EHHADH, EIF3I, ELAPOR1, ELMOD1, ELOVL7, ELP4, EMP2, ENAH, ENOSF1, ENTPD1, ENTPD4, EPB41, EPHA10, ERCC1, ERCC4, ERCC6L2, ERN2, ESYT2, EVI5, EXOC3L2, EXOSC6, EXPH5, EYA3, F2R, FAAP20, FAHD1, FAM114A1, FAM124A, FAM161A, FAM177A1, FAM227A, FAM234B, FBLIM1, FBXL18, FBXL20, FBXO17, FBXO27, FBXO44, FBXO45, FBXO6, FBXW2, FCAR, FDFT1, FEZ1, FFAR2, FGFR2, FHAD1, FKBP14, FLCN, FLT1, FMN1, FOXK1, FOXRED2, FRMD4B, FSD2, FTO, FUT1, FUT2, FUT6, FXN, FZD3, FZD4, G6PC1, GALNT4, GAREM2, GARIN1A, GARRE1, GAS2L3, GATAD1, GATD1, GBP4, GBP5, GCLM, GCNT2, GDPD1, GEMIN8, GEN1, GFOD2, GFPT1, GGA2, GGCX, GGPS1, GK5, GLTP, GNB4, GNE, GNG4, GNG7, GNL3L, GNPNAT1, GNS, GOLGA2, GOLGA3, GPAT4, GPATCH11, GPI, GPLD1, GPR12, GPR155, GPR161, GPR82, GPR83, GPX8, GREB1, GRK3, GRM6, GRTP1, GSDMA, GSTM3, GTF2H5, GTPBP10, GUCA1B, H6PD, HAUS2, HAVCR2, HCAR1, HCN1, HDAC9, HEATR5A, HECA, HELZ, HERC4, HINT3, HIP1, HM13, HMGB1, HOGA1, HOMEZ, HOOK3, HPS5, HSD17B13, HSPA14, HUS1, HYCC2, HYKK, IAPP, IBA57, ICA1L, ICAM4, ICE2, ICMT, IDO1, IDS, IFIT3, IFNLR1, IFT38, IFT54, IFT56, IGF2, IGF2R, IKBIP, IKZF3, IL10, IL12RB1, IL15, IL17RD, IL21R, IMPG2, INAVA, ING5, INMT, INPP5A, IRAK3, IRAK4, IRF1, IRGM, IRGQ, ISG20L2, ITIH5, ITPRIPL2, IVD, IYD, JAK3, JAKMIP2, JHY, JOSD1, KBTBD12, KBTBD6, KCNA7, KCNJ11, KCNJ3, KCNJ5, KCNK3, KCNN2, KCTD20, KDM4B, KIAA0319L, KIAA0408, KIAA0513, KIAA0825, KIAA1143, KIAA1958, KIF11, KIF18B, KIF1B, KIF1C, KIF3A, KIF3B, KIN, KLB, KLF8, KLHL1, KLHL30, KLHL36, KLHL5, KLRD1, KLRG1, KPNA4, KPNA6, KRABD1, KREMEN1, KREMEN2, L1TD1, LAIR1, LAMA5, LAMP2, LAMP3, LAYN, LDLR, LIAS, LILRB3, LIMD1, LIMS1, LIN28A, LIN54, LIX1L, LLGL1, LPGAT1, LPIN1, LPP, LRAT, LRG1, LRIG2, LRPAP1, LRRC27, LRRC28, LRRC3, LRRC57, LRRC58, LRRFIP1, LRRN4CL, LSM11, LY75, LY75-CD302, LYRM7, LYZ, MACC1, MAGEA10, MAGT1, MALL, MANEAL, MANSC1, MAP1LC3C, MAP3K13, MAP7D3, MAPK13, MARVELD3, MAVS, MBOAT1, MBOAT2, MCF2L2, MCTS1, MDM2, MDM4, ME2, MEAF6, MED29, MEGF8, METTL16, METTL21A, METTL2B, METTL8, MFSD8, MGAT4A, MID1IP1, MIEF1, MILR1, MINDY1, MINDY2, MKLN1, MLANA, MLLT6, MLXIP, MOB1B, MOB3A, MOG, MOGAT3, MORN4, MPHOSPH8, MPIG6B, MPZL3, MREG, MRI1, MRO, MRPL52, MRPS10, MRPS18B, MS4A10, MSH3, MSMO1, MSRB3, MTAP, MTCL2, MTCL3, MTF1, MTFMT, MTG2, MTMR12, MTMR9, MUC5AC, MXRA7, MYEF2, MYLK3, MYO1C, MYO1F, MYO5C, N4BP2, NAA40, NAIF1, NANOG, NATD1, NCBP3, NDUFV3, NEK2, NF2, NKIRAS2, NLRC3, NLRP12, NMD3, NMNAT1, NMT2, NMUR1, NOL9, NQO1, NR4A1, NR6A1, NRIP3, NRXN3, NSL1, NT5DC3, NUAK2, NUBPL, NUDT14, NUGGC, NUMBL, NXN, NXPE3, NYAP2, OCIAD1, OCLN, ODAPH, ODF2L, OGDH, OGFRL1, OLAH, OLFML2A, OPA3, OPRM1, OR7D2, ORAI2, ORC6, OTUD6A, P2RY2, P3H2, P3H4, PABIR3, PAFAH2, PAG1, PAK3, PANK1, PANK2, PAPLN, PAPOLG, PARD6G, PATJ, PCBD2, PCDH11Y, PCDHA9, PCGF5, PCLAF, PCYOX1, PCYT1B, PDCD7, PDE12, PDE4C, PDE6A, PDE7A, PDLIM5, PDP2, PDPR, PDSS2, PDXK, PDZD8, PER2, PEX11A, PEX13, PGAM5, PGAP1, PGCKA1, PGM2L1, PGPEP1, PHACTR4, PHAX, PHC3, PHF12, PHKG1, PHYHD1, PIAS2, PIGM, PIGR, PIGX, PIK3C2B, PLCXD1, PLEKHA1, PLEKHA2, PLEKHB2, PLEKHG2, PLEKHG4B, PLEKHH1, PLEKHM3, PLGLB1, PLXDC1, PMS2, PNMA2, PNPO, PNPT1, POC1B-GALNT4, POGLUT3, POLH, POLR2E, POLR3A, POPDC1, POU2AF1, POU5F1, PPARA, PPARD, PPEF2, PPIL6, PPM1B, PPM1K, PPP1R12B, PPP1R3B, PRELP, PRKAA1, PRKAR2A, PRKCA, PRKN, PRKX, PROKR2, PRR11, PRR23C, PRRG4, PSPH, PSTPIP2, PTAFR, PTCHD4, PTGIS, PTK6, PTPN2, PTPRB, PXMP4, QPCTL, QPRT, R3HDM2, RAB11A, RAB11FIP4, RAB21, RAB27A, RAB2B, RAB33B, RAB3B, RAB42, RAB5B, RABL3, RAD23B, RAP1A, RAP2B, RARS2, RASSF8, RBBP4, RBBP5, RBL1, RBM34, RBM41, RBM43, RBMS2, RBSN, RDH10, REEP3, REL, RELL1, REPS2, RETREG2, RFC2, RFFL, RFT1, RGL4, RGS12, RHBDL2, RHOBTB3, RHOF, RINL, RIPPLY3, RLIM, RMDN1, RND2, RNF125, RNF14, RNF144A, RNF170, RNF207, RNF222, RNF41, RNF7, RPGRIP1L, RPH3AL, RPL7L1, RPS6KA3, RPS6KA6, RRP7A, RSAD2, RSKR, RTCA, RTF1, RUBCN, RUNDC1, S1PR2, SACK1E, SALL4, SAMD8, SAR1B, SASH1, SC5D, SCAI, SCAMP1, SCARB2, SCARF1, SCIMP, SCN11A, SCNM1, SDE2, SEC14L4, SEC22C, SEC62, SELENOH, SEMA3E, SEMA4D, SEMA4F, SERF1A, SERF1B, SERINC1, SERINC3, SERPINB9, SF3B3, SFXN1, SGCB, SGPP2, SGSM1, SGTB, SH2B3, SHISA9, SHOX, SHROOM1, SHROOM4, SIGLEC10, SIRT5, SIX4, SKA1, SKP2, SLA2, SLC12A6, SLC14A2, SLC15A1, SLC16A4, SLC17A5, SLC24A4, SLC25A15, SLC25A32, SLC25A45, SLC25A53, SLC26A2, SLC26A4, SLC27A1, SLC28A2, SLC2A11, SLC31A1, SLC35A3, SLC35B4, SLC35E1, SLC35E2B, SLC35F1, SLC35F6, SLC38A7, SLC43A2, SLC44A1, SLC4A5, SLC4A8, SLC60A1, SLC60A2, SLC6A11, SLC6A4, SLC9A4, SLC9A7, SLFN13, SLU7, SMAD2, SMAD5, SMAD9, SMC5, SMCR8, SMG1, SMIM14, SMU1, SMYD4, SNAP29, SNIP1, SNTB2, SNX22, SOAT1, SOWAHC, SP4, SPACA9, SPAST, SPATS2, SPATS2L, SPC24, SPDYE1, SPDYE2, SPDYE2B, SPDYE3, SPDYE5, SPDYE6, SPECC1, SPIB, SPN, SPPL3, SPRED1, SPRED3, SPRYD4, SPTLC2, SPTY2D1, SREK1IP1, SRGAP1, SRGAP2B, SRRM2, SRSF10, SRSF12, SS18, SSR3, ST8SIA1, STAT2, STAT3, STEAP2, STEEP1, STK10, STK17B, STRIP2, STX16, STX1B, STX2, STYX, SUGP2, SULT1C4, SULT2A1, SUPT7L, SV2C, SVOP, SWAP70, SYDE2, SYK, SYNJ2BP, SYNPO2, SYNPO2L, SYNRG, SYS1, SYT13, TADA2B, TADA3, TAF8, TANGO2, TAPBP, TARS2, TATDN3, TBC1D15, TBC1D20, TBC1D24, TBCCD1, TBXA2R, TCTN2, TECPR1, TEP1, TERF1, TERF2, TES, TFDP2, TGFBRAP1, TGOLN2, TIMM10B, TIMM50, TIPE3, TLCD2, TLCD4, TLCD5, TLK2, TLR10, TLR7, TM7SF3, TMC7, TMEM119, TMEM120B, TMEM130, TMEM168, TMEM17, TMEM181, TMEM192, TMEM209, TMEM212, TMEM213, TMEM236, TMEM41A, TMEM41B, TMEM59, TMOD3, TNFRSF9, TNFSF14, TNFSF15, TNNI1, TONSL, TOR1AIP2, TOR4A, TOX4, TPM3, TPMT, TPT1, TRAF3IP2, TRAPPC2, TRIM16, TRIM45, TRIM56, TRIM58, TRIM59, TRIM6, TRIM65, TRIP11, TRIP13, TRMT9B, TRPM6, TRPM7, TRPV1, TSEN2, TSNAX, TSPAN31, TSPAN6, TSPYL1, TSTD3P, TTC39C, TTPAL, TUBD1, TULP4, TVP23B, TVP23C, TXNDC15, UBE2G2, UBN2, UBOX5, UGGT1, ULBP3, ULK2, UNKL, USF3, USP33, USP9X, UTP11, UTP23, UTY, VENTX, VHL, VIPR2, VPS26A, VPS26C, VPS53, VSIG1, VSTM4, WDR17, WDR31, WDR45, WDR73, WDR76, WSB2, XIAP, XKR5, XPNPEP3, YARS2, YES1, YIF1B, YIPF5, ZBED1, ZBP1, ZBTB24, ZBTB43, ZBTB8A, ZC3H12B, ZC3H12D, ZCCHC4, ZCCHC8, ZDBF2, ZDHHC3, ZFP42, ZFP82, ZHX3, ZKSCAN1, ZKSCAN3, ZKSCAN7, ZMAT3, ZMYM5, ZNF101, ZNF106, ZNF114, ZNF124, ZNF154, ZNF2, ZNF234, ZNF250, ZNF253, ZNF264, ZNF276, ZNF3, ZNF320, ZNF34, ZNF417, ZNF426, ZNF431, ZNF440, ZNF445, ZNF451, ZNF454, ZNF461, ZNF483, ZNF490, ZNF503, ZNF517, ZNF527, ZNF543, ZNF544, ZNF546, ZNF554, ZNF555, ZNF561, ZNF587, ZNF621, ZNF655, ZNF665, ZNF667, ZNF669, ZNF681, ZNF687, ZNF699, ZNF713, ZNF714, ZNF718, ZNF737, ZNF747, ZNF772, ZNF780B, ZNF783, ZNF791, ZNF793, ZNF80, ZNF805, ZNF814, ZNF850, ZNF91, ZNFX1, ZNRF3, ZRANB3, ZSCAN29, ZSWIM1, ZYG11A, ZYG11B

Column: Supplementary_Data3.xls-sheet1-Unnamed_1
Caption: As a result, a total of 251 cis- and 2,170 trans-regulatory targets were identified (**Tables SII**)  Supporting Data
Genes (239): ABI3BP, ABRAXAS1, ADAM30, ADAMTS5, ADAR, AEN, AHRR, AMDHD2, ANO6, ARHGEF15, ARID1A, ARL16, ATE1, ATP5MK, ATPAF1, ATXN7, B4GAT1, BATF, BIRC5, BLOC1S1, BOLA3, BRMS1, BRWD1, C19orf33, C2orf69, C3, C8orf44-SGK3, C8orf58, CALML6, CAT, CATSPERG, CD302, CDKN3, CEACAM21, CENPP, CFL1, CHRM1, CLEC18C, CLVS1, CNIH1, COL25A1, COPS2, CTDSPL, CUBN, CXCR5, D2HGDH, DARS2, DCAF8, DCPH1, DEFB1, DELE1, DHX36, DNAJB14, DNAJC5, DTWD1, DUSP3, EFCAB6, EFEMP2, EIF3E, ELOB, ENO4, EPN1, ERCC6L2, ETFA, FAM107B, FARP1, FBXL20, FDPS, FKBP1A, FMNL1, FMO4, FOXL2, FOXL2NB, FUT4, GALK2, GLI4, GSDMB, GSDMD, GTSE1, H2AZ1, HASPIN, HDAC9, HES6, HGS, HLA-A, HNRNPA2B1, HNRNPLL, HOOK2, HOXD1, HRK, ID2, IDH1, IGF2, IGF2BP2, IL17B, IL19, ING5, ISLR2, ITGA9, ITGAE, ITM2C, KCMF1, KIF18B, KLF11, KLHL1, KRABD1, KREMEN2, KRIT1, LAMA5, LMNB2, LRIT3, LRRK2, LY6E, MACC1, MAGED2, MAN1A2, MAP3K14, MAPK9, MAPT, MARCHF6, MARCHF7, MED1, MFAP5, MICA, MINDY2, MOB1A, MRGPRX3, MRPS18C, MRPS28, MRPS30, MTHFD2L, MTX3, MUC5AC, MUS81, MVD, NAA15, NECTIN3, NFE2L3, NKD2, NSMCE4A, NUCB2, NUP93, NUTM2B, OR10A5, OR2L13, ORMDL3, P3H2, PALMD, PAQR4, PAQR5, PAQR9, PCNX1, PCSK6, PDLIM2, PDPK1, PDPR, PGBD3, PGGT1B, PINX1, PLEK2, PLOD2, POTEB3, PRAMEF25, PRSS23, PSMA3, PSMD6, PUS1, RABL6, RAD51B, RASAL3, RCAN3, RCCD1, RCSD1, RGL4, RGS3, RGS6, RIPK1, RMND1, RUNX1, SCFD1, SEMA5A, SLC10A1, SLC16A1, SLC1A1, SLC25A29, SLC25A30, SLC2A11, SLC30A4, SLC38A2, SMN1, SNAI3, SPATA32, SPIDR, SPON1, SRGAP2C, SRRM2, ST8SIA5, STK24, STK4, SVIL, TAF5, TBC1D9B, TCEA3, TEX38, TIGAR, TMEM72, TNFRSF10B, TNFSF14, TPD52, TPT1, TRIM64, TSKU, TTK, TXNIP, UNC45A, UPK1A, USP34, VPS13A, VPS8, VTI1A, WDFY3, WDR11, WDR7, WIZ, XPA, XPO1, XYLT1, YIF1B, ZBTB16, ZBTB37, ZC3H3, ZCCHC9, ZFPM1, ZNF326, ZNF382, ZNF385D, ZNF503, ZNF516, ZNF529
